Gene lists read by software from the paper's tables and supplementary files (Rummagene). Names were converted to human gene symbols, whatever the organism studied; row order is not kept.

Genes (23): APOBEC3A, AQP9, CLU, CMTM2, CTTN, DYSF, FAM20A, FCGR1A, GP1BB, H2AC8, IL1RN, ITGA2B, ITGB5, KCNJ15, MS4A4A, MSN, NRG1, PGM5, PROS1, RHOBTB1, TNFAIP6, TNFRSF10C, TREML1
Column: v1.xml-Table_2-Signature_II

Genes (21): AREG, ASAP1, CREM, CXCL1, DUSP1, DUSP2, DUSP4, EGR1, FOS, FOSB, FOSL2, HBEGF, JUN, KRAS, MEX3C, NR4A2, OLR1, OSM, PER1, RNF103, STAT3
Column: v1.xml-Table_2-Unnamed_4

Genes (21): ANKRD11, AOPEP, CAMSAP1, DAPK1, ETV6, FOXO1, FOXP1, IGF1R, KAT6B, KDM4C, MAD1L1, MTSS1, PACSIN2, R3HDM2, SMAD3, TCF7L2, TNIK, TRAPPC9, WWOX, ZFAND3, ZFAND6
Column: v1.xml-Table_2-Unnamed_7

Paper: PMC2741130
